Paper: PMC12117698
Source: Rummagene, which extracts columns of genes from supplementary tables. Genes are given as human symbols even where the study used another organism, and not in the table's order.

Column: 12974_2025_3465_MOESM3_ESM.xlsx-BODIPYHi_vs_BODIPYLo-Gene; 12974_2025_3465_MOESM4_ESM.xlsx-BODIPYHi_vs_BODIPYLo-Gene
Genes (58): OGA DDX5 ARHGAP10 CIDEC PLIN5 DIAPH1 PLIN4 LAMP1 OSBP ARF1 ACLY SCAP APOE RAB6A NDUFS4 SC5D CH25H PLIN2 MFN2 RAB18 NDUFAF6 ADRB2 SACM1L RAB24 PLIN3 SLC38A9 SREBF2 PNPLA2 DGAT2 STARD3 SNAP23 NPC2 ARHGAP26 MARS2 LAMP2 RAB35 FASN VPS35 OSBPL5 TFEB SLC25A5 SNAP29 NPC1 ARHGAP42 LIPA ACAT1 TREM2 ANXA1 ACSL3 DGAT1 FLVCR2 ATG3 ADRB1 LDLR ABHD5 CPT2 PPARGC1A PLIN1
